Gene lists read by software from the paper's tables and supplementary files (Rummagene). Names were converted to human gene symbols, whatever the organism studied; row order is not kept.

Genes (7): FANCA, FANCM, NANOS2, NR5A1, PLK4, TEX14, WT1
Column: 12958_2023_Article_1101.nxml--Symbol
Caption: genes that underlie the molecular mechanisms of male infertility. In total, 6865 downregulated and **2**  Expression of previously identified SCOS-related genes in our studyFANCMTEX14NR5A1WT1NANOS2PLK4FANCA

Paper: PMC10250861
